Source: Rummagene, which extracts columns of genes from supplementary tables. Genes are given as human symbols even where the study used another organism, and not in the table's order.

Genes (9): ACTA2, COL1A1, FAP, FN1, IL6, NES, PDGFRA, PDGFRB, THY1
Column: BLOODA_ADV-2023-012077-mmc1.pdf-1-Gene_Symbol

Genes (6): CCL2, CXCL1, CXCL2, FGF2, MMP1, VEGFA
Column: BLOODA_ADV-2023-012077-mmc1.pdf-2-CXCL8

Genes (8): CCL2, CXCL8, IFIH1, IL6, MAVS, MX2, OAS1, RIGI
Column: BLOODA_ADV-2023-012077-mmc1.pdf-3-Gene_Symbol

Genes (5): GAPDH, MT-CO1, MT-CYB, MT-ND5, MT-ND6
Column: BLOODA_ADV-2023-012077-mmc1.pdf-5-Gene

Paper: PMC11570786
